Source: Rummagene, which extracts columns of genes from supplementary tables. Genes are given as human symbols even where the study used another organism, and not in the table's order.

Genes (9): PLD2, COX15, GHRHR, MGARP, HDAC3, PRKCD, NDUFA7, RPS7, PLA2G5
Column: BLOODA_ADV-2025-016155-mmc2.xlsx-Supplemental_table_3-Unnamed_317

Genes (9): PROCA1, NDUFA8, PLA2G6, MGST1, PLEK, RPS8, DIABLO, GHSR, HELZ2
Column: BLOODA_ADV-2025-016155-mmc2.xlsx-Supplemental_table_3-Unnamed_318

Genes (9): MIF, PLA2R1, HEXA, GIP, PTDSS1, COX17, RPS9, PLIN5, NDUFA9
Column: BLOODA_ADV-2025-016155-mmc2.xlsx-Supplemental_table_3-Unnamed_319

Genes (8): HEXB, NDUFAB1, RPSA, GIPR, PTDSS2, PLEKHA3, SLC1A1, PLSCR1
Column: BLOODA_ADV-2025-016155-mmc2.xlsx-Supplemental_table_3-Unnamed_320

Genes (8): NDUFB1, GIT1, PLEKHA8, PTEN, SARDH, PLSCR3, SLC1A2, HILPDA
Column: BLOODA_ADV-2025-016155-mmc2.xlsx-Supplemental_table_3-Unnamed_321

Genes (7): PNLIPRP2, GJB2, NDUFB10, HMGCL, SARS1, HTRA2, PTPMT1
Column: BLOODA_ADV-2025-016155-mmc2.xlsx-Supplemental_table_3-Unnamed_322

Genes (8): SAT1, HMGCLL1, PNPLA1, NDUFB11, SLC1A3, PLIN2, GJB3, RAB38
Column: BLOODA_ADV-2025-016155-mmc2.xlsx-Supplemental_table_3-Unnamed_323

Genes (8): PNPLA2, COX7A2, GJB6, SCLY, NDUFB2, HMGCR, SACM1L, PLIN3
Column: BLOODA_ADV-2025-016155-mmc2.xlsx-Supplemental_table_3-Unnamed_324

Genes (8): PLIN5, GLB1, SDS, HMGCS1, GLYAT, SAMD8, NDUFB3, PNPLA3
Column: BLOODA_ADV-2025-016155-mmc2.xlsx-Supplemental_table_3-Unnamed_325

Genes (8): SDSL, HMGCS2, SCARB1, PLPPR4, GLDC, COX7A1, PNPLA4, NDUFB4
Column: BLOODA_ADV-2025-016155-mmc2.xlsx-Supplemental_table_3-Unnamed_326

Genes (8): GNAI1, PLSCR1, CYP11A1, SELENOI, SECISBP2, NDUFB5, HPGD, PNPLA5
Column: BLOODA_ADV-2025-016155-mmc2.xlsx-Supplemental_table_3-Unnamed_327

Genes (8): SEM1, HPGDS, COX11, NDUFB6, PNPLA6, SERAC1, PLSCR2, GNB1
Column: BLOODA_ADV-2025-016155-mmc2.xlsx-Supplemental_table_3-Unnamed_328

Genes (8): SERINC1, HSD11B1, CYC1, SEPHS2, GNG2, PNPLA7, PLSCR3, NDUFB7
Column: BLOODA_ADV-2025-016155-mmc2.xlsx-Supplemental_table_3-Unnamed_329

Genes (8): HSD11B2, SERINC4, PNPLA8, NDUFV2, NDUFB8, GNPAT, SEPSECS, PLSCR4
Column: BLOODA_ADV-2025-016155-mmc2.xlsx-Supplemental_table_3-Unnamed_330

Genes (8): NDUFB9, PLSCR5, HSD17B1, GNRH1, SERINC1, SERINC5, COX10, PON1
Column: BLOODA_ADV-2025-016155-mmc2.xlsx-Supplemental_table_3-Unnamed_331

Genes (8): SGMS1, PRDX6, GOT1, PLTP, NDUFC1, HSD17B11, MPST, SERINC2
Column: BLOODA_ADV-2025-016155-mmc2.xlsx-Supplemental_table_3-Unnamed_332

Genes (8): PDHA1, PTDSS1, SERINC3, NDUFC2, HSD17B12, GPBAR1, PMP2, SGMS2
Column: BLOODA_ADV-2025-016155-mmc2.xlsx-Supplemental_table_3-Unnamed_333

Genes (8): SGPP1, SERINC4, GPER1, IDH2, NDUFS1, HSD17B13, PTDSS2, PNLIP
Column: BLOODA_ADV-2025-016155-mmc2.xlsx-Supplemental_table_3-Unnamed_334

Genes (8): TIMM44, SERINC5, HSD17B14, SH3YL1, PNPLA2, PTEN, GPI, NDUFS2
Column: BLOODA_ADV-2025-016155-mmc2.xlsx-Supplemental_table_3-Unnamed_335

Genes (8): COQ7, HSD17B2, GPLD1, NDUFS3, PNPLA8, SLA2, SHMT1, PTPMT1
Column: BLOODA_ADV-2025-016155-mmc2.xlsx-Supplemental_table_3-Unnamed_336

Genes (8): GPR83, PTPN11, AZIN1, SLC25A10, POMC, HSD17B3, NDUFS4, SLC27A1
Column: BLOODA_ADV-2025-016155-mmc2.xlsx-Supplemental_table_3-Unnamed_337

Genes (9): PON1, HSD17B4, RAB38, MLC1, SLC25A12, SLC30A5, AMACR, GPX1, NDUFS5
Column: BLOODA_ADV-2025-016155-mmc2.xlsx-Supplemental_table_3-Unnamed_338

Genes (9): GPX3, PPARA, NDUFS6, CPS1, SLC25A13, HSD17B7, MMP2, SLC44A1, RGN
Column: BLOODA_ADV-2025-016155-mmc2.xlsx-Supplemental_table_3-Unnamed_339

Genes (9): GPX4, HSD17B8, SLC44A2, CYP11B2, PPARD, NDUFS7, MN1, SACM1L, SLC25A15
Column: BLOODA_ADV-2025-016155-mmc2.xlsx-Supplemental_table_3-Unnamed_340

Genes (9): HSD3B1, NDUFS8, MRC1, SLC44A3, SLC25A2, GRAMD1A, CYP11B1, SCARB1, PPARG
Column: BLOODA_ADV-2025-016155-mmc2.xlsx-Supplemental_table_3-Unnamed_341

Genes (9): SLC25A21, GRAMD1B, GNAS, PRAP1, SEL1L, SLC44A4, MSN, HSD3B2, NDUFV1
Column: BLOODA_ADV-2025-016155-mmc2.xlsx-Supplemental_table_3-Unnamed_342

Genes (9): SELENOI, SLC25A44, CYCS, NDUFV2, PRELID1, HSD3B7, SLC44A5, GRAMD1C, MSTN
Column: BLOODA_ADV-2025-016155-mmc2.xlsx-Supplemental_table_3-Unnamed_343

Genes (9): YWHAE, MSX2, NDUFV3, SMG1, SLC36A4, PRELID2, GSK3A, SERAC1, HTD2
Column: BLOODA_ADV-2025-016155-mmc2.xlsx-Supplemental_table_3-Unnamed_344

Genes (9): MT-ND3, GSK3B, NME1, SLC3A2, SERINC1, SMPD1, ACADVL, IDI1, PRELID3A
Column: BLOODA_ADV-2025-016155-mmc2.xlsx-Supplemental_table_3-Unnamed_345

Genes (9): TAT, PRELID3B, MTDH, SERINC5, IDI2, GSTP1, SMPD2, SLC44A1, NME2
Column: BLOODA_ADV-2025-016155-mmc2.xlsx-Supplemental_table_3-Unnamed_346

Genes (8): SERPINA12, MAST1, H2AZ1, SMPD3, MYD88, PRKAA1, INPP4A, SLC45A2
Column: BLOODA_ADV-2025-016155-mmc2.xlsx-Supplemental_table_3-Unnamed_347

Genes (9): SMPD4, HK1, HADHB, PRKCD, SLC5A5, INPP4B, NME3, SH3YL1, MYOD1
Column: BLOODA_ADV-2025-016155-mmc2.xlsx-Supplemental_table_3-Unnamed_348

Genes (9): INPP5D, PRKN, SLC6A11, NME4, MYOG, SMPDL3A, CASP8, HAMP, SIK1
Column: BLOODA_ADV-2025-016155-mmc2.xlsx-Supplemental_table_3-Unnamed_349

Genes (9): NME5, CA5B, PROCA1, SMPDL3B, SLC6A12, INPP5E, SIRT1, NCF1, HAND2
Column: BLOODA_ADV-2025-016155-mmc2.xlsx-Supplemental_table_3-Unnamed_350

Genes (9): NME6, NCOA3, HAVCR2, SNCA, SLC6A7, INPP5F, ALDH2, SLA2, PSAP
Column: BLOODA_ADV-2025-016155-mmc2.xlsx-Supplemental_table_3-Unnamed_351

Genes (9): SOCS1, SLC6A8, CA5A, NME7, PTCH1, INPP5J, SLC22A4, NCOA4, HCK
Column: BLOODA_ADV-2025-016155-mmc2.xlsx-Supplemental_table_3-Unnamed_352

Genes (9): SLC27A1, HDAC1, NME9, SLC7A5, PTGES, INPP5K, SOCS2, NCOR1, DBT
Column: BLOODA_ADV-2025-016155-mmc2.xlsx-Supplemental_table_3-Unnamed_353

Genes (9): SLC27A5, SMOX, SOCS3, NCOR2, INPPL1, PTGS2, NMNAT1, TIMM17A, HDAC2
Column: BLOODA_ADV-2025-016155-mmc2.xlsx-Supplemental_table_3-Unnamed_354

Genes (9): NDUFA13, INSIG1, SMS, UQCRFS1, SOCS4, SLC30A5, HDAC6, NMNAT2, PTPN11
Column: BLOODA_ADV-2025-016155-mmc2.xlsx-Supplemental_table_3-Unnamed_355

Genes (9): SLC44A1, HES1, PTPN2, INSIG2, SQOR, TIMM17B, SOCS5, NMNAT3, NEDD4
Column: BLOODA_ADV-2025-016155-mmc2.xlsx-Supplemental_table_3-Unnamed_356

Genes (9): SOCS6, SLC44A2, RBP1, SRM, NFKB1, HEYL, CASP2, KDSR, NMRK1
Column: BLOODA_ADV-2025-016155-mmc2.xlsx-Supplemental_table_3-Unnamed_357

Genes (9): HMGB1, SRR, KPNB1, SLC44A3, NMRK2, NFKBIA, POLG, RBP2, SOCS7
Column: BLOODA_ADV-2025-016155-mmc2.xlsx-Supplemental_table_3-Unnamed_358

Genes (9): SUOX, LBR, BCKDHA, HMGB2, NNMT, SLC44A4, RBP4, SPHK2, NFKBIB
Column: BLOODA_ADV-2025-016155-mmc2.xlsx-Supplemental_table_3-Unnamed_359

Genes (9): RBP5, SLC44A5, SPTLC1, HMGCS2, NFKBIL1, LCLAT1, NNT, TSFM, TAT
Column: BLOODA_ADV-2025-016155-mmc2.xlsx-Supplemental_table_3-Unnamed_360

Genes (9): SPTLC2, NOCT, NFKBIZ, HNRNPA0, LDLRAP1, RBP7, CAD, SMG1, TDO2
Column: BLOODA_ADV-2025-016155-mmc2.xlsx-Supplemental_table_3-Unnamed_361

Genes (9): SMPD4, SRD5A3, LGMN, BCKDHB, NOS1, HNRNPD, NKX3-1, TH, RELCH
Column: BLOODA_ADV-2025-016155-mmc2.xlsx-Supplemental_table_3-Unnamed_362

Genes (9): TMLHE, SOCS1, NLRP3, NOS2, SYNJ1, REN, HNRNPU, SUPV3L1, LHB
Column: BLOODA_ADV-2025-016155-mmc2.xlsx-Supplemental_table_3-Unnamed_363

Genes (9): LIPE, RETN, SYNJ2, NDUFS8, TPH1, SOCS2, NOS3, HOXA11, NLRP7
Column: BLOODA_ADV-2025-016155-mmc2.xlsx-Supplemental_table_3-Unnamed_364

Genes (9): NDUFS6, SOCS3, HOXA13, LIPH, NOD2, TAFAZZIN, NOX1, TPH2, RFT1
Column: BLOODA_ADV-2025-016155-mmc2.xlsx-Supplemental_table_3-Unnamed_365

Genes (9): SOCS4, TAMM41, TPO, NDUFS5, NODAL, RNF213, LIPI, NPPA, HOXA2
Column: BLOODA_ADV-2025-016155-mmc2.xlsx-Supplemental_table_3-Unnamed_366

Genes (9): NOS2, NPPB, HOXA9, THEM5, EHHADH, TSHB, RPS6KB1, SOCS5, LPCAT1
Column: BLOODA_ADV-2025-016155-mmc2.xlsx-Supplemental_table_3-Unnamed_367

Genes (9): RXRA, SOCS6, NPPC, TST, TMEM150A, NOS3, HOXB13, CAT, LPCAT2
Column: BLOODA_ADV-2025-016155-mmc2.xlsx-Supplemental_table_3-Unnamed_368

Genes (9): SOCS7, HOXD13, NDUFS4, LPCAT3, NPR1, TMEM38B, NPAS4, TSTD1, SAR1B
Column: BLOODA_ADV-2025-016155-mmc2.xlsx-Supplemental_table_3-Unnamed_369

Genes (9): LPCAT4, TMEM86B, NPR2, SORL1, SCARB1, HPGD, TXN2, NPC1, CRY1
Column: BLOODA_ADV-2025-016155-mmc2.xlsx-Supplemental_table_3-Unnamed_370

Genes (9): NR0B1, TXNRD1, NDUFS3, LPGAT1, NQO1, SREBF1, TIPE3, SCARB2, HSD11B2
Column: BLOODA_ADV-2025-016155-mmc2.xlsx-Supplemental_table_3-Unnamed_371

Genes (9): TYR, SYNJ1, NDUFS2, NR1D1, NT5C, HSD17B2, TPTE2, LPIN1, SCP2
Column: BLOODA_ADV-2025-016155-mmc2.xlsx-Supplemental_table_3-Unnamed_372

Genes (9): LPIN2, SEC24A, DNASE2, NR1H3, TTC7A, TYRP1, NT5C1A, SYNJ2, HSD3B1
Column: BLOODA_ADV-2025-016155-mmc2.xlsx-Supplemental_table_3-Unnamed_373

Genes (9): HSD3B2, TTC7B, NT5C1B, NR1H4, SELENOM, LPIN3, UBA52, NDUFS1, TAFAZZIN
Column: BLOODA_ADV-2025-016155-mmc2.xlsx-Supplemental_table_3-Unnamed_374

Genes (9): SERAC1, TAMM41, LRP2, NT5C2, CASQ1, HSF1, UVRAG, UROC1, NR2C1
Column: BLOODA_ADV-2025-016155-mmc2.xlsx-Supplemental_table_3-Unnamed_375

Genes (8): LSS, NR2E1, VAC14, HSPA1A, TBL1XR1, DDX28, NT5E, SERPINA5
Column: BLOODA_ADV-2025-016155-mmc2.xlsx-Supplemental_table_3-Unnamed_376

Genes (8): THEM5, VAPA, HSPA1B, NUDT1, LTA4H, DCTN6, SFTPA1, NR2E3
Column: BLOODA_ADV-2025-016155-mmc2.xlsx-Supplemental_table_3-Unnamed_377

Genes (7): LTC4S, NR3C1, BCL2A1, THRSP, HSPA8, SGPP1, NUDT10
Column: BLOODA_ADV-2025-016155-mmc2.xlsx-Supplemental_table_3-Unnamed_378

Genes (7): HTR1B, SHH, PLA2G1B, TMEM150A, NR4A3, MAPKAPK2, NUDT11
Column: BLOODA_ADV-2025-016155-mmc2.xlsx-Supplemental_table_3-Unnamed_379

Genes (7): TMEM86B, SIGMAR1, ETFDH, HTR5A, MBOAT1, NUDT12, NRIP1
Column: BLOODA_ADV-2025-016155-mmc2.xlsx-Supplemental_table_3-Unnamed_380

Genes (7): MBOAT2, LCAT, NUDT13, NTRK3, TNXB, HTRA2, SIRT1
Column: BLOODA_ADV-2025-016155-mmc2.xlsx-Supplemental_table_3-Unnamed_381

Genes (7): ID3, MTIF2, NUDT15, MBOAT7, NUGGC, TPTE2, SLC10A1
Column: BLOODA_ADV-2025-016155-mmc2.xlsx-Supplemental_table_3-Unnamed_382

Genes (7): SPG7, IDH1, NUDT16, TTC7A, OPRK1, MBTPS1, SLC10A2
Column: BLOODA_ADV-2025-016155-mmc2.xlsx-Supplemental_table_3-Unnamed_383

Genes (7): TTC7B, IDO1, SLC10A3, PPOX, MBTPS2, NUDT17, OR51E2
Column: BLOODA_ADV-2025-016155-mmc2.xlsx-Supplemental_table_3-Unnamed_384

Genes (6): UVRAG, MCAT, NUDT18, OSBPL7, SLC10A4, IFNAR1
Column: BLOODA_ADV-2025-016155-mmc2.xlsx-Supplemental_table_3-Unnamed_385

Genes (7): IGF1R, SLC10A5, NUDT19, MCEE, HSPD1, OSR1, VAC14
Column: BLOODA_ADV-2025-016155-mmc2.xlsx-Supplemental_table_3-Unnamed_386

Genes (6): NUDT2, IGF2R, SLC10A6, P2RY4, ME1, CLN3
Column: BLOODA_ADV-2025-016155-mmc2.xlsx-Supplemental_table_3-Unnamed_387

Genes (6): MECR, SLC10A7, HMGCL, NUDT3, P2RY6, IGFBP2
Column: BLOODA_ADV-2025-016155-mmc2.xlsx-Supplemental_table_3-Unnamed_388

Genes (6): IGFBP7, SLC13A3, NUDT4, MED1, ERBB2, PABPN1
Column: BLOODA_ADV-2025-016155-mmc2.xlsx-Supplemental_table_3-Unnamed_389

Genes (6): PADI2, NUDT4B, IHH, ABCF2, MED10, SLC22A1
Column: BLOODA_ADV-2025-016155-mmc2.xlsx-Supplemental_table_3-Unnamed_390

Genes (6): MED11, SLC22A11, PAF1, NUDT5, IL10, SNCA
Column: BLOODA_ADV-2025-016155-mmc2.xlsx-Supplemental_table_3-Unnamed_391

Genes (6): TIMM8B, SLC22A2, MED12, NUDT7, IL10RA, PAGR1
Column: BLOODA_ADV-2025-016155-mmc2.xlsx-Supplemental_table_3-Unnamed_392

Genes (6): IL12A, MED13, TIMM8A, PAK1, NUDT8, SLC22A24
Column: BLOODA_ADV-2025-016155-mmc2.xlsx-Supplemental_table_3-Unnamed_393

Genes (6): MED13L, PLA2G2A, PAQR7, NUDT9, IL12B, SLC22A6
Column: BLOODA_ADV-2025-016155-mmc2.xlsx-Supplemental_table_3-Unnamed_394

Genes (6): HSPE1, SLC22A7, IL12RB2, MED14, NUPR1, PAQR8
Column: BLOODA_ADV-2025-016155-mmc2.xlsx-Supplemental_table_3-Unnamed_395

Genes (6): SOD2, OARD1, SLC22A8, IL13, MED15, PARK7
Column: BLOODA_ADV-2025-016155-mmc2.xlsx-Supplemental_table_3-Unnamed_396

Genes (6): PARP1, MED16, WARS2, IL15, OGDH, SLC22A9
Column: BLOODA_ADV-2025-016155-mmc2.xlsx-Supplemental_table_3-Unnamed_397

Genes (6): OGDHL, MED17, PAX2, IL18, SARDH, SLC25A10
Column: BLOODA_ADV-2025-016155-mmc2.xlsx-Supplemental_table_3-Unnamed_398

Genes (6): IL18BP, MED18, BAX, OGT, PCK1, SLC25A11
Column: BLOODA_ADV-2025-016155-mmc2.xlsx-Supplemental_table_3-Unnamed_399

Genes (6): MED19, SLC25A17, PCK2, SSBP1, OLA1, IL1A
Column: BLOODA_ADV-2025-016155-mmc2.xlsx-Supplemental_table_3-Unnamed_400

Genes (6): RAN, PDCD1LG2, IL1B, SLC25A20, MED20, OPA1
Column: BLOODA_ADV-2025-016155-mmc2.xlsx-Supplemental_table_3-Unnamed_401

Genes (5): IL38, PDCD4, SLC25A21, MED21, OXSM
Column: BLOODA_ADV-2025-016155-mmc2.xlsx-Supplemental_table_3-Unnamed_402

Genes (5): PDE4B, P2RX7, IL1RN, MED22, SLC27A1
Column: BLOODA_ADV-2025-016155-mmc2.xlsx-Supplemental_table_3-Unnamed_403

Genes (5): SLC27A2, MED23, PAICS, IL22, PDK3
Column: BLOODA_ADV-2025-016155-mmc2.xlsx-Supplemental_table_3-Unnamed_404

Genes (5): MED24, SLC27A3, PANK1, PDK4, IL23R
Column: BLOODA_ADV-2025-016155-mmc2.xlsx-Supplemental_table_3-Unnamed_405

Genes (5): IL24, PANK2, MED25, PENK, SLC27A4
Column: BLOODA_ADV-2025-016155-mmc2.xlsx-Supplemental_table_3-Unnamed_406

Genes (5): MED26, SLC27A5, IL36A, PANK3, PER1
Column: BLOODA_ADV-2025-016155-mmc2.xlsx-Supplemental_table_3-Unnamed_407

Genes (5): PANK4, SLC27A6, PF4, MED27, IL36B
Column: BLOODA_ADV-2025-016155-mmc2.xlsx-Supplemental_table_3-Unnamed_408

Genes (5): PAPSS1, SLC2A1, PF4V1, MED28, IL36G
Column: BLOODA_ADV-2025-016155-mmc2.xlsx-Supplemental_table_3-Unnamed_409

Genes (5): MED29, PGR, SLC43A3, PAPSS2, IL36RN
Column: BLOODA_ADV-2025-016155-mmc2.xlsx-Supplemental_table_3-Unnamed_410

Genes (5): SLC4A1, PARG, PGRMC2, IL37, MED30
Column: BLOODA_ADV-2025-016155-mmc2.xlsx-Supplemental_table_3-Unnamed_411

Genes (5): SLC51A, PARP1, MED31, IL6, PHB1
Column: BLOODA_ADV-2025-016155-mmc2.xlsx-Supplemental_table_3-Unnamed_412

Genes (5): PARP10, MED4, SLC51B, ILDR1, PHB2
Column: BLOODA_ADV-2025-016155-mmc2.xlsx-Supplemental_table_3-Unnamed_413

Genes (5): SLC5A8, INHBA, PHEX, MED6, PARP16
Column: BLOODA_ADV-2025-016155-mmc2.xlsx-Supplemental_table_3-Unnamed_414

Genes (5): MED7, PIAS2, SLC66A2, INHBB, PARP9
Column: BLOODA_ADV-2025-016155-mmc2.xlsx-Supplemental_table_3-Unnamed_415

Genes (5): INSIG1, SLCO1A2, MED8, PC, PID1
Column: BLOODA_ADV-2025-016155-mmc2.xlsx-Supplemental_table_3-Unnamed_416

Genes (5): PDE10A, MED9, INSIG2, PIM1, SLCO1B1
Column: BLOODA_ADV-2025-016155-mmc2.xlsx-Supplemental_table_3-Unnamed_417

Genes (5): SLCO1B3, PDE2A, PKN1, MFSD2A, IRAK1
Column: BLOODA_ADV-2025-016155-mmc2.xlsx-Supplemental_table_3-Unnamed_418

Genes (5): MGLL, PDE4A, PLAA, SLCO1B3-SLCO1B7, IRAK2
Column: BLOODA_ADV-2025-016155-mmc2.xlsx-Supplemental_table_3-Unnamed_419

Genes (5): PLAT, SLCO1C1, MID1IP1, IRAK3, PDE4B
Column: BLOODA_ADV-2025-016155-mmc2.xlsx-Supplemental_table_3-Unnamed_420

Genes (5): PDE4C, PLCB1, IRF3, SLCO2A1, MIGA1
Column: BLOODA_ADV-2025-016155-mmc2.xlsx-Supplemental_table_3-Unnamed_421

Genes (5): MIGA2, IRF8, SLCO2B1, PLCG2, PDE4D
Column: BLOODA_ADV-2025-016155-mmc2.xlsx-Supplemental_table_3-Unnamed_422

Genes (5): IRGM, MLYCD, PLPP1, SLCO3A1, PDE5A
Column: BLOODA_ADV-2025-016155-mmc2.xlsx-Supplemental_table_3-Unnamed_423

Genes (5): PDE7A, PLSCR3, SLCO4A1, MMAA, IRS1
Column: BLOODA_ADV-2025-016155-mmc2.xlsx-Supplemental_table_3-Unnamed_424

Genes (5): MMUT, PDE7B, SMIM22, PLSCR4, ISL1
Column: BLOODA_ADV-2025-016155-mmc2.xlsx-Supplemental_table_3-Unnamed_425

Genes (5): PDE8A, MOGAT1, SOAT1, PMEPA1, ITGA2
Column: BLOODA_ADV-2025-016155-mmc2.xlsx-Supplemental_table_3-Unnamed_426

Genes (5): MOGAT2, SOAT2, JAK2, PDE8B, POU4F1
Column: BLOODA_ADV-2025-016155-mmc2.xlsx-Supplemental_table_3-Unnamed_427

Genes (5): MOGAT3, JUND, PDE9A, POU4F2, SPG11
Column: BLOODA_ADV-2025-016155-mmc2.xlsx-Supplemental_table_3-Unnamed_428

Genes (5): SPNS1, MORC2, PPARA, PDHA1, KANK2
Column: BLOODA_ADV-2025-016155-mmc2.xlsx-Supplemental_table_3-Unnamed_429

Genes (5): MSMO1, KAT5, PDHA2, PPARD, SPNS2
Column: BLOODA_ADV-2025-016155-mmc2.xlsx-Supplemental_table_3-Unnamed_430

Genes (5): SPNS3, PPARGC1B, MTF1, PDHB, KCNJ8
Column: BLOODA_ADV-2025-016155-mmc2.xlsx-Supplemental_table_3-Unnamed_431

Genes (5): KCNK4, PDHX, MTM1, PPBP, SPP1
Column: BLOODA_ADV-2025-016155-mmc2.xlsx-Supplemental_table_3-Unnamed_432

Genes (5): MTMR1, PPP1R9B, SPX, KCNMB1, PDK1
Column: BLOODA_ADV-2025-016155-mmc2.xlsx-Supplemental_table_3-Unnamed_433

Genes (5): PRDX2, MTMR10, SQLE, KDM1A, PDK2
Column: BLOODA_ADV-2025-016155-mmc2.xlsx-Supplemental_table_3-Unnamed_434

Genes (5): MTMR12, KDM3A, PRKAA1, SREBF1, PDK3
Column: BLOODA_ADV-2025-016155-mmc2.xlsx-Supplemental_table_3-Unnamed_435

Genes (5): KDM4C, PDK4, SREBF2, MTMR14, PRKAA2
Column: BLOODA_ADV-2025-016155-mmc2.xlsx-Supplemental_table_3-Unnamed_436

Genes (5): PRKCA, KDM5D, MTMR2, SSTR4, PFAS
Column: BLOODA_ADV-2025-016155-mmc2.xlsx-Supplemental_table_3-Unnamed_437

Genes (5): KIF18A, STAR, PFKFB1, PRKCE, MTMR3
Column: BLOODA_ADV-2025-016155-mmc2.xlsx-Supplemental_table_3-Unnamed_438

Genes (5): PFKFB2, MTMR4, KL, PRMT2, STARD10
Column: BLOODA_ADV-2025-016155-mmc2.xlsx-Supplemental_table_3-Unnamed_439

Genes (5): MTMR6, PFKL, PRPF8, STARD3, KLF4
Column: BLOODA_ADV-2025-016155-mmc2.xlsx-Supplemental_table_3-Unnamed_440

Genes (5): KLF9, PFKM, MTMR7, PTAFR, STARD3NL
Column: BLOODA_ADV-2025-016155-mmc2.xlsx-Supplemental_table_3-Unnamed_441

Genes (5): PTCH1, PFKP, MTMR8, STARD4, KLRC4-KLRK1
Column: BLOODA_ADV-2025-016155-mmc2.xlsx-Supplemental_table_3-Unnamed_442

Genes (5): PTGDR, PGAM1, MTMR9, KLRK1, STARD5
Column: BLOODA_ADV-2025-016155-mmc2.xlsx-Supplemental_table_3-Unnamed_443

Genes (5): PGAM2, STARD6, PTGER2, MVD, KMO
Column: BLOODA_ADV-2025-016155-mmc2.xlsx-Supplemental_table_3-Unnamed_444

Genes (5): PGAM4, KMT2D, STAT5B, MVK, PTGER4
Column: BLOODA_ADV-2025-016155-mmc2.xlsx-Supplemental_table_3-Unnamed_445

Genes (5): LACRT, PTGES3, PGD, NCOA1, STOML1
Column: BLOODA_ADV-2025-016155-mmc2.xlsx-Supplemental_table_3-Unnamed_446

Genes (5): STOML2, LANCL2, PTGFR, PGK1, NCOA2
Column: BLOODA_ADV-2025-016155-mmc2.xlsx-Supplemental_table_3-Unnamed_447

Genes (5): LATS1, NCOA3, STRA6, PGK2, PTK2B
Column: BLOODA_ADV-2025-016155-mmc2.xlsx-Supplemental_table_3-Unnamed_448

Genes (5): NCOA6, STX12, LBH, PTK6, PGLS
Column: BLOODA_ADV-2025-016155-mmc2.xlsx-Supplemental_table_3-Unnamed_449

Genes (5): NCOR1, SURF4, LBP, PGM1, PTK7
Column: BLOODA_ADV-2025-016155-mmc2.xlsx-Supplemental_table_3-Unnamed_450

Genes (5): SYK, NCOR2, PTPN22, LCAT, PGM2
Column: BLOODA_ADV-2025-016155-mmc2.xlsx-Supplemental_table_3-Unnamed_451

Genes (5): SYT7, NDUFAB1, PYCARD, PID1, LCOR
Column: BLOODA_ADV-2025-016155-mmc2.xlsx-Supplemental_table_3-Unnamed_452

Genes (5): TEX2, PINK1, RAMP3, LDLR, NEU1
Column: BLOODA_ADV-2025-016155-mmc2.xlsx-Supplemental_table_3-Unnamed_453

Genes (5): THBS1, RAN, LDOC1, NEU2, PIPOX
Column: BLOODA_ADV-2025-016155-mmc2.xlsx-Supplemental_table_3-Unnamed_454

Genes (5): LEP, CDC50A, PKLR, RARA, NEU3
Column: BLOODA_ADV-2025-016155-mmc2.xlsx-Supplemental_table_3-Unnamed_455

Genes (5): CDC50B, RARG, PKM, LGALS9, NEU4
Column: BLOODA_ADV-2025-016155-mmc2.xlsx-Supplemental_table_3-Unnamed_456

Genes (5): TMEM41B, PMVK, NFYA, RBFOX2, LIAS
Column: BLOODA_ADV-2025-016155-mmc2.xlsx-Supplemental_table_3-Unnamed_457

Genes (5): PNP, LILRA2, RELA, TMF1, NFYB
Column: BLOODA_ADV-2025-016155-mmc2.xlsx-Supplemental_table_3-Unnamed_458

Genes (5): PPARA, LILRB1, REST, TNF, NFYC
Column: BLOODA_ADV-2025-016155-mmc2.xlsx-Supplemental_table_3-Unnamed_459

Genes (5): RET, TIPE3, NPAS2, LILRB2, PPARGC1A
Column: BLOODA_ADV-2025-016155-mmc2.xlsx-Supplemental_table_3-Unnamed_460

Genes (5): TNFRSF11A, LITAF, PPAT, RHOA, NR1D1
Column: BLOODA_ADV-2025-016155-mmc2.xlsx-Supplemental_table_3-Unnamed_461

Genes (5): NR1H2, LMO3, PPCDC, RHOXF1, TNFSF11
Column: BLOODA_ADV-2025-016155-mmc2.xlsx-Supplemental_table_3-Unnamed_462

Genes (5): LOX, TPCN2, PPCS, NR1H3, RIPK2
Column: BLOODA_ADV-2025-016155-mmc2.xlsx-Supplemental_table_3-Unnamed_463

Genes (5): RNF14, PPT1, TREM2, LOXL1, NR1H4
Column: BLOODA_ADV-2025-016155-mmc2.xlsx-Supplemental_table_3-Unnamed_464

Genes (5): RNF6, TRIAP1, NRF1, PPT2, LPAR1
Column: BLOODA_ADV-2025-016155-mmc2.xlsx-Supplemental_table_3-Unnamed_465

Genes (5): TRPC5, NSDHL, LPL, ROCK2, PRKAA1
Column: BLOODA_ADV-2025-016155-mmc2.xlsx-Supplemental_table_3-Unnamed_466

Genes (5): TSKU, PRKAA2, RORA, NUDT19, LRAT
Column: BLOODA_ADV-2025-016155-mmc2.xlsx-Supplemental_table_3-Unnamed_467

Genes (5): TSPO, PRKAG1, LRP6, RORB, NUDT7
Column: BLOODA_ADV-2025-016155-mmc2.xlsx-Supplemental_table_3-Unnamed_468

Genes (5): OCRL, PRKAG2, LRP8, TSPO2, RORC
Column: BLOODA_ADV-2025-016155-mmc2.xlsx-Supplemental_table_3-Unnamed_469

Genes (5): PRKAG3, RPS6KB1, OLAH, LTA, TTC39B
Column: BLOODA_ADV-2025-016155-mmc2.xlsx-Supplemental_table_3-Unnamed_470

Genes (5): PRPS1, LTF, RUVBL2, TTPA, ORMDL1
Column: BLOODA_ADV-2025-016155-mmc2.xlsx-Supplemental_table_3-Unnamed_471

Genes (5): UGCG, ORMDL2, LTK, PRPS1L1, RWDD1
Column: BLOODA_ADV-2025-016155-mmc2.xlsx-Supplemental_table_3-Unnamed_472

Genes (5): RXRA, VAPA, PRPS2, LY86, ORMDL3
Column: BLOODA_ADV-2025-016155-mmc2.xlsx-Supplemental_table_3-Unnamed_473

Genes (5): OSBP, VLDLR, PRPSAP1, LY96, RXRB
Column: BLOODA_ADV-2025-016155-mmc2.xlsx-Supplemental_table_3-Unnamed_474

Genes (5): PRPSAP2, OSBPL10, RXRG, LYN, VMP1
Column: BLOODA_ADV-2025-016155-mmc2.xlsx-Supplemental_table_3-Unnamed_475

Genes (5): PRTFDC1, MALT1, SAFB, OSBPL1A, VPS13A
Column: BLOODA_ADV-2025-016155-mmc2.xlsx-Supplemental_table_3-Unnamed_476

Genes (5): PRXL2C, OSBPL2, MAOB, SAFB2, VPS13B
Column: BLOODA_ADV-2025-016155-mmc2.xlsx-Supplemental_table_3-Unnamed_477

Genes (5): MAP1B, OSBPL3, VPS13C, PSEN1, SASH1
Column: BLOODA_ADV-2025-016155-mmc2.xlsx-Supplemental_table_3-Unnamed_478

Genes (5): MAP2K3, OSBPL5, PTGDR, SBNO2, VPS13D
Column: BLOODA_ADV-2025-016155-mmc2.xlsx-Supplemental_table_3-Unnamed_479

Genes (5): SCARB1, VPS4A, PTGIS, MAP2K7, OSBPL6
Column: BLOODA_ADV-2025-016155-mmc2.xlsx-Supplemental_table_3-Unnamed_480

Genes (5): MAP4K1, SCGB2A1, VPS4B, PTH, OSBPL7
Column: BLOODA_ADV-2025-016155-mmc2.xlsx-Supplemental_table_3-Unnamed_481

Genes (5): MAPK1, OSBPL8, VPS51, PTHLH, SCGB2A2
Column: BLOODA_ADV-2025-016155-mmc2.xlsx-Supplemental_table_3-Unnamed_482

Genes (5): VPS52, QPRT, SCIMP, MAPK14, OSBPL9
Column: BLOODA_ADV-2025-016155-mmc2.xlsx-Supplemental_table_3-Unnamed_483

Genes (5): VPS53, OXCT1, SCNN1A, RAB23, MAPK3
Column: BLOODA_ADV-2025-016155-mmc2.xlsx-Supplemental_table_3-Unnamed_484

Genes (5): MAPK8, OXCT2, SCNN1B, VPS54, RAN
Column: BLOODA_ADV-2025-016155-mmc2.xlsx-Supplemental_table_3-Unnamed_485

Genes (5): VSTM2A, RBKS, MAPKAPK2, SCNN1D, PCCA
Column: BLOODA_ADV-2025-016155-mmc2.xlsx-Supplemental_table_3-Unnamed_486

Genes (5): RD3, PCCB, WNK4, SCNN1G, MAPKAPK3
Column: BLOODA_ADV-2025-016155-mmc2.xlsx-Supplemental_table_3-Unnamed_487

Genes (5): SELENOS, XKR4, PCTP, RHOA, MBD2
Column: BLOODA_ADV-2025-016155-mmc2.xlsx-Supplemental_table_3-Unnamed_488

Genes (5): MBD3, RHOQ, PCYT1A, XKR5, SERPINE1
Column: BLOODA_ADV-2025-016155-mmc2.xlsx-Supplemental_table_3-Unnamed_489

Genes (5): XKR6, RORA, MBP, PCYT1B, SERPINF1
Column: BLOODA_ADV-2025-016155-mmc2.xlsx-Supplemental_table_3-Unnamed_490

Genes (5): RPE, MDK, XKR7, PCYT2, SETX
Column: BLOODA_ADV-2025-016155-mmc2.xlsx-Supplemental_table_3-Unnamed_491

Genes (5): SFRP1, XKR8, MED1, RPEL1, PECR
Column: BLOODA_ADV-2025-016155-mmc2.xlsx-Supplemental_table_3-Unnamed_492

Genes (5): XKR9, PEMT, MEF2C, SGK1, RPIA
Column: BLOODA_ADV-2025-016155-mmc2.xlsx-Supplemental_table_3-Unnamed_493

Genes (5): PEX11A, MEIOSIN, RPTOR, SHPK, YJEFN3
Column: BLOODA_ADV-2025-016155-mmc2.xlsx-Supplemental_table_3-Unnamed_494

Genes (5): METTL21C, ZC3H12A, SAMHD1, PGS1, SIGIRR
Column: BLOODA_ADV-2025-016155-mmc2.xlsx-Supplemental_table_3-Unnamed_495

Genes (5): SARM1, SIRPA, ZDHHC5, MGARP, PHOSPHO1
Column: BLOODA_ADV-2025-016155-mmc2.xlsx-Supplemental_table_3-Unnamed_496

Genes (5): ZDHHC8, PHYH, SIRT1, MGST1, SDHA
Column: BLOODA_ADV-2025-016155-mmc2.xlsx-Supplemental_table_3-Unnamed_497

Genes (5): SKP2, MICB, SDHB, PI4K2A, ZFYVE1
Column: BLOODA_ADV-2025-016155-mmc2.xlsx-Supplemental_table_3-Unnamed_498

Paper: PMC12874316 (part 7 of 7)
